Gene lists read by software from the paper's tables and supplementary files (Rummagene). Names were converted to human gene symbols, whatever the organism studied; row order is not kept.

Genes (5): EDA2R, GDI1, NDP, OPHN1, RPS6KA3
Column: 1471-2164-8-443.nxml--Affected_genes

Paper: PMC2234261
